Paper: PMC2275492
Source: Rummagene, which extracts columns of genes from supplementary tables. Genes are given as human symbols even where the study used another organism, and not in the table's order.

Column: 6604278a.nxml--Unnamed_1
Caption: P=0.012, suggesting that lapatinib-sensitive cell lines have higher levels of amphiregulin or HER3 expression (**Table 2**)  Correlations between IC50 values and the relative expression of biomarkers in the 19 endometrial cancer cell linesEGFRHER2HER3HER4EREGAREGTGFADTRBTCNRG1NRG2ESR1ESR2PGRARCDH1CDH3CTNNB1VIMKRT5KRT6KRT8KRT18KRT19
Genes (24): EGFR, AR, CDH1, ESR2, VIM, ESR1, KRT72, CDH3, HBEGF, NRG1, ERBB3, EREG, CTNNB1, NRG2, PGR, KRT18, TGFA, KRT5, BTC, KRT19, AREG, ERBB4, KRT8, ERBB2
